Paper: PMC4314358
Gene lists read by software from the paper's tables and supplementary files (Rummagene). Names were converted to human gene symbols, whatever the organism studied; row order is not kept.

Column: v1.xml-Table_1-Unnamed_3
Genes (6): COL13A1, COL6A3, INS, INS-IGF2, LIFR, LRRC2

Column: v1.xml-Table_2-Unnamed_3
Genes (15): ABCB9, ABTB2, ADD3, APOB, ARHGAP26, ATXN2, CPEB2, EPHA2, HPSE2, IMMP1L, MAML2, MAN1C1, NOS1AP, STIM1, SULT1C4
